Source: Rummagene, which extracts columns of genes from supplementary tables. Genes are given as human symbols even where the study used another organism, and not in the table's order.

Genes (17): C2, ANKRD11, C9, CD4, CD2, C3, C6, SUPT20H, C7, C4A, CD1A, SLC25A5, PLAC8, CD6, C5, C12orf57, CD27
Column: Table_1.XLSX-Table_S1-Table_S1_Metagenomic_assembly_statistics_for_individual_tobacco_samples

Paper: PMC13550168
